Paper: PMC12466580
Gene lists read by software from the paper's tables and supplementary files (Rummagene). Names were converted to human gene symbols, whatever the organism studied; row order is not kept.

Column: antioxidants-14-01079.nxml-Table_1-Gene
Genes (6): CDH1, MMP3, MMP9, SMAD3, TJP1, VIM
